Paper: PMC8526898
Gene lists read by software from the paper's tables and supplementary files (Rummagene). Names were converted to human gene symbols, whatever the organism studied; row order is not kept.

Column: Table_1.docx-0-Gene
Caption: on TNBC cells cultured alone (–) or co-cultured with fibroblasts ( Figures 1C , **S1A**)  Click here for additional data file
Genes (10): CCN2, CD44, CEMIP, CGA, FN1, HMGB2, KRT16, LOXL2, S100P, SOX9
